Paper: PMC11685693
Gene lists read by software from the paper's tables and supplementary files (Rummagene). Names were converted to human gene symbols, whatever the organism studied; row order is not kept.

Column: jcav16p0660s1.pdf-3-Gene
Genes (5): IL1B, BAX, GAPDH, IL1A, CHMP4A
